Gene lists read by software from the paper's tables and supplementary files (Rummagene). Names were converted to human gene symbols, whatever the organism studied; row order is not kept.

Genes (10): MET SMAD4 CTNNB1 BRCA2 KRAS FLT3 NF2 SMARCA4 SMO PIK3CA
Column: pone.0130700.s011.docx-0-Gene
Caption: associated with sensitivity and K-Ras mutations with resistance to Erlotinib (Fig 2A, please, see **S3 Table**)  Association analysis of genetic events and drug response.Pearson’s correlation coefficient was calculated for a vector of log2(IC50) and a vector of genetic events. Positive value of correlation for a given gene was interpreted as correlation with resistance. Negative value can was interpreted as an association with sensitivity. Correlation P-values were calculated by a permutation test with 1000 shuffles. Fisher’s exact test was used for association analysis between resistance/sensitivity classes and genetic events. “R” stands for resistance, “S” stands for sensitivity.(DOCX)  Click here for additional data file

Genes (49): LIMK2 L1CAM JUP LEF1 MUC4 F2R ETV1 SPATA13 PROM2 PTGES BAMBI CASP1 BLNK WASF1 ITGB6 LAMA3 GNG11 ALOX5 LGALS1 LAMC2 KRT14 CCL2 EPS8 IL1RN UBB NRP1 KRT17 TUBA1A JAG2 VIM SDC2 KRT13 NES GJB2 VCAN ARHGDIB GJB3 DLL1 CDH3 TP63 COL1A2 BMP4 KRT5 ME2 PTGS1 SFN SMAD4 IGFBP4 NRG1
Column: pone.0130700.s009.docx-0-Gene_Symbol
Caption: In the 51-gene signature (**S1 Table**)  The 51 Erlotinib signature genes.A raw p-value of each gene was calculated during feature selection step based on the fitted mean and standard deviation from the permutation data (see Methods in the main text section). Adjusted p-value was calculated using Benjamini-Hochberg control of false discovery rate.(DOCX)  Click here for additional data file

Genes (113): EGFR SDC4 ESRP2 PPARG TUBA4A IL6 ITGB4 HES1 PSMB8 CXCL2 FN1 ETS1 L1CAM PSMB9 TGFB2 F11R S100A6 HSPG2 LAMA3 CFI CD47 CD274 COL4A1 IL1A KRT18 ITPR3 PPL HLA-A MAP3K1 TPM1 FLNB CEBPD AREG TAP2 SERPINF1 KRT17 CCN1 LAMB1 HLA-B HGF CD59 PDGFRA LMNA FZD6 CAV2 HLA-C IRS2 MET LAMC2 ITGB6 TNFSF10 CD74 KRT19 IL6ST PTHLH RUNX2 CXCL12 TGFA EFNA1 IGFBP1 CDH2 JAM2 FGFR1 LGALS3 CAV1 PTGES CFB CLDN4 CDH1 KRT7 GJB2 KIF5C THBS1 ITGA3 GNAO1 IGFBP3 KLF5 PTPRJ SPINT1 CXCL6 CXCL1 MACC1 EFNB2 MMP7 IL18 PLAU C3 IGF1R ITGA2 PKP2 MAP3K5 HBEGF LEPR PTCH1 FOSL2 COL3A1 LAMB3 GJB3 GNG11 PTGS2 SMAD4 MUC4 NR3C1 TACSTD2 NEFH COL4A2 CLDN1 TNFRSF12A CD24 CD55 PLAT JUP EREG
Column: pone.0130700.s010.docx-0-Gene_Name
Caption: with 550 core model genes, and eventually 113 genes for the final pathway signature (**S2 Table**)  The 113 gene Sorafenib signature genes.A raw p-value of each gene was calculated during feature selection step based on the fitted mean and standard deviation from the permutation data (see Methods in the main text section). Adjusted p-value was calculated using Benjamini-Hochberg control of false discovery rate.(DOCX)  Click here for additional data file

Paper: PMC4480971
